Paper: PMC9729784
Source: Rummagene, which extracts columns of genes from supplementary tables. Genes are given as human symbols even where the study used another organism, and not in the table's order.

Column: Table2.XLSX-Sheet1-Gene_Name
Caption: Click here for additional data file
Genes (34): ALDOB, APOC4, ARHGDIA, ATR, CAMP, CIP2A, CRHBP, DEFB1, EXT2, F11, FBLN5, FBP1, GALNT5, GLIPR2, GSN, HPD, LASP1, LRRFIP2, MAPRE1, MRC2, NCAPG, PEPD, PLXNB1, PRNP, PROS1, RDX, SERPINA1, SERPINF1, SULT2B1, TKFC, TXN, UBE2L5, UQCRC2, VCP

Column: Table1.XLSX-Sheet1-Gene_Name
Caption: Click here for additional data file
Genes (22): A2M, ABI3BP, ASXL2, CFHR1, CFHR2, DEFB1, GPI, GSN, GUSB, HSPA9, IGFBP3, IL6R, KRT9, LYZ, MAPRE1, MPO, NME1, NRP2, PEPD, SERPINF1, SPP2, TTN
